Paper: PMC3409221
Source: Rummagene, which extracts columns of genes from supplementary tables. Genes are given as human symbols even where the study used another organism, and not in the table's order.

Column: pone.0041576.s001.docx-0-Gene_name
Caption: assay design software (Sequenom). Primer sequences and editing site genomic localizations are listed in **Table S1**  Oligonucleotide list for the RNA editing analysis by SEQUENOME MassArray technology. List of primer sequence and localization.(DOCX)  Click here for additional data file
Genes (8): RBBP9 CARD11 MDM4 CYFIP2 BLCAP FLNA BRCA1 FANCC
